Paper: PMC8837538
Gene lists read by software from the paper's tables and supplementary files (Rummagene). Names were converted to human gene symbols, whatever the organism studied; row order is not kept.

Column: 41388_2021_2092_MOESM2_ESM.xlsx-Sheet1-T_Gene_names
Caption: Dataset 1
Genes (219): AARS1, ABCB6, ABHD17B, ACOT7, ACOX1, ACP1, ACTN1, AIMP2, ALDOA, ANXA1, ANXA2, APH1A, ARAP2, ARHGEF7, ASS1, ATP11A, ATP5PO, ATXN2L, BAIAP2L1, BCAR1, BECN1, BLOC1S1, BRI3, BRK1, CAPN2, CARS1, CBL, CBR1, CCT8, CD164, CEP170, CEP55, CLTC, CNDP2, CORO1C, CPSF3, CRACR2A, CRK, CSK, CTNND1, DBI, DBNL, DCTN3, DCTPP1, DGKA, DLG1, DLG5, DMTN, DNM2, DRG2, DSG2, DSP, ECH1, ECI2, EFHD2, EIF3L, ELMO2, EMD, ESYT2, FKBP8, FLII, FLNA, FLOT1, G6PD, GDAP2, GNPAT, GOLGA5, GOT1, GPR137, GPR155, GPRC5A, GPRC5C, GSR, GSS, GSTP1, HARS1, HCCS, HK1, HPS5, HPS6, HSD17B12, HSD17B4, HSPA1L, HSPA8, HSPA9, IMPDH2, INPP5D, INPPL1, ITGA3, ITGB4, KIF14, KIF16B, KIF23, LAMP1, LAMP2, LAMTOR1, LBR, LDHA, LMNA, LMO7, LPP, LRP10, LRRC59, MACC1, MAK16, MCRIP1, MEMO1, MIOS, MPZL1, MREG, NEMF, NFAT5, NIBAN2, NIT2, OCIAD1, OCRL, OPTN, PA2G4, PACS1, PDCD6IP, PGRMC1, PHPT1, PI4KA, PIP4P1, PKP3, PLCG1, PLEC, PLPBP, PNPLA8, PPID, PRDX6, PRKAA1, PRKCD, PRPF8, PRRC2C, PSMD12, PTBP1, PTK2, PTPN1, PTPN12, PTPRK, PTS, PTTG1IP, PYGB, PYGL, RAB29, RAB3A, RAB8A, RARS1, RCC2, RETSAT, RFFL, RNF13, ROBO1, RPL3, RPSA, RPTOR, RRAGC, SEC16A, SEC61A1, SF3B4, SF3B5, SH2D3A, SHMT2, SLC15A4, SLC25A5, SLK, SMARCA5, SMC4, SNAPIN, SPAG1, SPAST, SPTAN1, SRC, SRSF9, STAM, STARD3, SUGT1, SYT1, SYTL4, SZT2, TAOK1, TARS1, TBC1D9B, TBL2, TGFBR2, TGM2, TKT, TMEM106A, TMEM106B, TMEM106C, TMEM192, TNS3, TOLLIP, TOM1L1, TOMM34, TSPAN3, TTC4, TTYH3, TUBGCP2, TXNRD1, UBA1, UBE2L3, USP14, UVRAG, VAMP7, VARS1, VBP1, VIM, VPS11, VPS26A, VPS35, VPS37B, VTI1B, WDFY3, WDR1, WDR59, YTHDF2, ZFYVE26
